Paper: PMC9942844 (part 1 of 3)
Gene lists read by software from the paper's tables and supplementary files (Rummagene). Names were converted to human gene symbols, whatever the organism studied; row order is not kept.

Column: pnas.2218118120.sapp.pdf-1-Gene
Caption: Appendix 01 (PDF)  Click here for additional data file
Genes (5): SATB1, PRMT8, MLLT6, SIRT4, KDM5D

Column: pnas.2218118120.sd02.xlsx-aNS_CBX_diffexpr-results_COMMON-Gene; pnas.2218118120.sd02.xlsx-aNS_bg7_diffexpr-results_COMMON-Gene
Caption: Dataset S02 (XLSX)  Click here for additional data file
Genes (2046): LMNB2, ASPM, OSBP2, RP2, RORC, ABCA1, SERPINB5, NSFL1C, KLC2, TUBA4A, SLC39A8, FN1, C5orf24, CENPF, SIRPB2, DNAH1, CYP4F12, PUF60, NCAPH, DHX9, FLAD1, AMN1, TTLL3, RALGPS2, CNP, COX8A, HJURP, TMEM106C, ZNF655, ACO2, UBASH3B, MKI67, SLC1A4, CLK4, MCU, SMC2, MEGF6, GLB1L2, ZNF449, ZNF468, RSF1, KIF14, ERAL1, KLF8, UHRF1, CD83, NFKBIA, STC2, CBLB, HDAC8, LAMC1, SPDYE1, RAD51, SF3B4, MCM6, PTPRH, ARPC1A, TRAPPC1, FLNA, MCMBP, COG3, RIMKLB, CYRIB, STT3B, YWHAB, PPP2R1A, UEVLD, TRMT112, TOR3A, DNM1L, KEAP1, XBP1, KIF18B, PSMG2, MRPL28, TXK, JPT1, NACC1, BUD23, AZIN1, GNAS, NME1, CCAR2, COA7, S100A6, EXT2, RGL3, KNL1, XPOT, H1-0, ZFP36L2, NFATC4, DNAJB11, ZWILCH, GPX2, NAE1, ATXN1, MUC16, SPC24, SERTAD2, BASP1, SDHB, TRANK1, TMPO, MCM3, MRPL37, E2F4, ARPC2, CKS1B, SFRP1, UBE2V2, LRR1, NMB, SH3BP2, SELENON, BARD1, NHP2, ANKMY1, TICRR, CCNI, CTNNAL1, ITPK1, PLCG1, USP39, TTC9, RFC3, MPV17L2, PDE6D, TMEM43, TMEM63A, CROT, SEPTIN9, AP5M1, FBLN1, GEN1, LETMD1, TIMELESS, UBE2J1, ZNF431, TCF19, E2F2, REPIN1, TOMM34, H2AJ, VEZF1, DSCC1, TXN, BZW1, EPHA2, RBM42, SCRN1, ITM2C, GFPT2, CCT6A, SNRPD1, CTNNB1, SPRED2, CENPB, NDUFS5, EFR3B, ANKRD22, TFAM, RPS4X, PLK4, NBEAL2, NUP85, PARP2, OAZ1, HIGD1A, DUSP6, PIK3R3, POLR2D, CDC45, CEP78, CDC23, ME2, ZSCAN23, BRCA1, BAX, SH3BP1, CORO1C, E2F1, KLK5, KANK2, MACROH2A1, MDH2, SF3B2, CHURC1, NUP93, BCAR3, LENG9, CAD, MYO1D, HTATIP2, GSTP1, ATPAF1, PLEKHH2, CCNG2, KIF20A, SRP14, ATOSA, OIP5, SNRNP40, BCLAF3, PSMB3, CTSZ, CYP20A1, TIMP2, RABL6, PCK2, LMTK2, WIPI2, NOL3, PHLPP2, MFN2, SF3B3, HMGB2, TSGA10, ATF4, AHCYL1, NUDCD1, ZNF816, NRDC, KDM1A, ARRDC4, NELFCD, UGDH, AOPEP, G3BP2, RFWD3, S100A14, HOMER3, RUMY1, POLD3, TRAK1, PIGX, SSR3, GPR153, CDK2AP1, PLPP5, BAP1, LETM1, DHX30, CPSF3, VWDE, RAD51AP1, PCGF3, AMOT, PCYOX1L, IDUA, CLUH, FAM241A, PSMB1, INPP4B, CGAS, NKTR, STRBP, SLCO3A1, B4GALT5, GPR78, NLRP2, HSPA5, GRPEL1, INTS6, UFD1, GRB10, AHCY, DNAH7, EFHC1, ANP32A, SERINC2, ECM2, SEMA3B, SEL1L, STK17A, MOSPD2, PHF6, UBL4A, TXNRD1, WLS, EME2, MGST1, CFAP20, ZNF611, CLSPN, F2R, ZKSCAN1, MBP, POLR2F, METTL9, TOGARAM1, SEC31A, PBK, GABRE, ASPH, HACD1, UBA2, GCN1, DOP1B, GOSR2, LBR, RUVBL1, FADS1, GALNT1, H2AC6, HPS5, AP2M1, CKAP2, RNPS1, HNRNPM, ZNF845, TUBB4B, PDLIM1, ADAM19, BCL2L1, PGAM1, PCMT1, CALB2, SKAP2, ATP5F1E, MAP2K4, CHLSN, CALCOCO1, MRPL34, JPH2, DHFR, ACER3, LARS2, CHEK1, PAQR4, UBN2, MLPH, AGFG2, SZRD1, DDX41, HDDC2, ERP44, RCOR3, MARCKS, LARP1B, SAMD1, GPR160, COX6B1, SPDYE5, YBX1, TENM3, CFAP43, FOXO6, SLC20A1, ILF3, GRAMD1B, TNS4, BAZ1A, PLCXD3, TRIM45, PTPN4, DEPP1, ST14, GADD45GIP1, CCDC191, SLC2A11, WDR5, ERI1, MNMIP1, PIMREG, PHF19, STK36, NME4, TGM1, MGME1, OAT, DCAF15, CBX5, KPNA3, ETF1, LRIG2, PTBP1, ELK3, SLC16A8, NABP1, MSANTD7, VSIG10, MRPL49, NDUFB3, HSP90B1, DUT, CLK1, FAM219A, INO80D, SUSD6, ABCE1, EDEM1, CMAS, N4BP2L2, KIF11, TNFRSF12A, SLC33A1, GATD1, CFD, NDC1, SEPTIN8, HSPA1B, PTGFRN, HMCES, GIPR, FOSL1, ACTL6A, CDC6, NTN4, MTFR2, RAD23A, NABP2, GOLGA8B, WRNIP1, DLST, CD22, GNPDA1, PSMC5, EHD1, PHF21A, POLD2, MTUS1, PASK, MCM8, TOP1, PARK7, CFL1, DNAJC3, HSP90AB1, NDUFS1, PSMD3, IRX3, BRIP1, GLRX5, BCAS1, WARS1, RARRES1, CPD, HIF1A, DCAF13, SSR1, ZNF19, NUP37, CDK6, OPHN1, AGAP3, DNA2, ANKRD36B, ZNF618, COPS6, LMBRD1, CRYBG1, VRK1, NALCN, RSRP1, ISG20L2, S100A16, LPCAT1, G6PD, ZNF616, ZNF280D, RIMS3, MRPL4, MAP2K3, ANXA6, CHAF1A, BUB1, SGTA, PPIA, NDC80, GCLM, SYK, PRPS2, PSMD7, OSER1, POLA1, NUP188, FBXO33, NDUFAF1, MDGA1, GTF3C2, GSTK1, RAB7A, POLR2E, NEK2, XRCC3, TMEM184B, ESPL1, AP5B1, KIF18A, ENOSF1, APOLD1, CRKL, MICB, NDUFAF5, PRELID1, APEH, TAGLN2, GAL, FBN1, RANBP1, ALDH6A1, CTSV, NEO1, MTHFR, MTOR, PLPP3, TWSG1, B4GALNT3, COX6C, ELOVL6, MYL12B, AGBL2, SLC30A7, MRPL36, NCAPD3, UBE2N, LDHD, UBR7, PGD, CDC7, TRPV6, MYOF, ATP2C2, NUF2, PYCR1, CENPN, LHFPL2, CP, PSMC3, ZBTB3, EMG1, PDIA3, BRWD1, G3BP1, DEK, MELTF, MED23, PPFIBP2, TNFSF10, SMC4, TIMM50, CNOT9, GSE1, PTPN13, DDX24, PPP2R2C, FOXP4, HACD3, DDB1, IGFBP2, NOC2L, MIEN1, KIF22, DTYMK, SNRPG, FBXL13, NSUN2, ZNF320, ACAT1, CIAO1, GINS2, CRELD2, SLC4A7, FSCN1, STAT2, COASY, GRB2, FURIN, YIPF6, PDIA4, AHNAK2, RASSF8, WDR17, TTLL7, ACCS, DLX3, GRHL3, IPO5, IRF2BPL, GPC1, IKZF2, PGBD2, BRIX1, SLC25A36, UBQLN1, MYO15B, TIA1, SLC5A6, NPTX1, RDX, AP2S1, DEPDC1, CTSC, IER3, GRK2, ROGDI, NUTF2, AMIGO2, TMED10, AKAP17A, APBB3, JAG1, ZNF530, CMSS1, TUBA1C, BPIFA1, WDR77, BIRC5, MYSM1, FOXQ1, SPIN3, LSM2, PLXNA3, UCHL1, PTK2B, KIF3C, DLGAP5, TSC22D3, PDHB, RALY, ERN1, EZH2, WBP1, STAT1, COXFA4L3, ARHGEF9, NOP10, INTS3, PLEKHS1, EMC8, CTNNBL1, PGGHG, TTLL12, GTPBP2, ATP5MF, DNAJC11, PPP1R26, PSMD12, FOCAD, PSMB6, PSMD14, CWC27, CAPZB, LTBP4, IRAK1, LIN9, TTC3, RNF145, C11orf24, SUN1, CADM4, ADGRF1, CCPG1, EIF5A, PPP1R18, GPR161, TMPRSS2, ATG12, SMC1A, SLC29A4, PSME3, ZNF292, LRPAP1, GAA, HSD3B1, SARS1, PAK4, ETFA, SSH1, NFYA, MYL6, RBBP7, PSMC4, PLK1, MYO19, NUP205, FXR2, TGFBR3, TRAF3, RUMY4, STK26, ZDHHC17, SPDL1, DNAJC10, TSPAN3, GPD2, NAA25, MAF1, RUVBL2, KIF2C, TMEM109, TMEM263, CUL1, ARHGAP26, RAB5IF, MRPL13, ANAPC7, BAG3, DIAPH1, FYB1, ZNF518A, GSR, MRPL19, ADGRB2, CYCS, FIRRM, YWHAZ, BPIFB1, ITGA2, KRT19, RHNO1, WNK2, RBM6, ZNF701, P3H4, NCBP3, SIRPA, GTF3C5, NEIL3, SLC35E2B, RAB1B, REPS2, CALM1, PRPF4, ACSL4, UPK2, U2AF2, CBX1, ATP13A2, ZNF891, KMT2C, SCD, TEX2, SAMD15, GMNN, ATP1B1, MBD6, KRT80, CASP14, SEPHS1, ZNF347, PRSS16, PRMT1, GPN3, NELFB, LCP1, SLC35B4, FANCD2, MARVELD1, MRPS2, SPAG5, ABCD3, PTPN11, DNAJC8, UBE2S, LAMB2, FOLR1, DZIP1, GNAZ, CACNB3, MMS22L, RRM2, CAPN8, HDAC3, KPNA2, SHROOM3, AUNIP, TCHP, BCL2L12, SMCHD1, SHMT1, ZNF680, MAP1S, SYVN1, CDK2, FBXL20, ERRFI1, DDIAS, SDC3, MCM5, KIF4A, DPP3, CDKN3, DENND1B, NAXE, SAAL1, NXT1, MGAT5, FBXL2, PITPNM1, SUMO3, NDUFB9, SUCLA2, DDIT3, TIMM23, DRAM1, NDUFAF4, WWC1, IGFBP3, BCAP31, WDR82, USP5, UNC45A, EPOR, HDAC1, PSMD11, CDCA7, ATP1B3, SMS, TEAD2, CENPW, MCM7, ALDH3A2, AHSA1, MIA2, SLC35F5, CERS2, SLC25A5, PLEKHG1, TRAM1, AARS1, CYBRD1, ADAM22, EFHD2, LOXL1, ZNF675, OTUB1, DCTPP1, TMEM39A, SOS1, TAF1D, ATOX1, HPRT1, CNOT1, EXOSC6, MAN2C1, SASS6, CSF3R, GTF3A, BCR, PPP6R1, PRKD2, SLC3A2, EMC3, ELOVL2, TMEM184A, PPA1, TAF1, CENPQ, NT5DC2, SLC25A39, DTL, TTF2, SERPINB7, CLTB, TUBGCP4, USPL1, NUP107, RNF144B, TMEM64, CCNE1, ORC1, TMEM171, MIEF1, ZNF850, ETV5, FLNB, SKIL, RTF1, FBXL19, SAP130, ZNF432, CCDC14, TARDBP, WRAP53, CHD6, MYH15, XPC, CALHM2, SQOR, DGCR2, PHLDB2, CCDC149, CNN3, NCEH1, NCLN, SHANK3, PLEKHA6, PLS3, NAA50, AURKB, ANXA5, CXCL16, POGLUT3, PTPN12, PHC2, SPP1, SLC7A5, DERL2, MON2, TTC39B, USB1, ZNF551, ASAP2, MAP3K20, ABCG2, CSTB, KCNH2, GPSM2, CCT7, SUMO1, CHCHD6, NUDT5, OGT, S100A10, HMGB1, AKR1B10, TPI1, ZNF484, NPC2, IFT25, NSD2, TMEM150A, UBN1, NECTIN2, FNBP4, XRCC5, OFD1, SRGN, MDC1, TLCD3A, CBX3, PAN3, RBBP8, NCAPG, F2RL1, PLLP, EPAS1, HNRNPA2B1, ILF2, WSB1, RPS6KA4, DMXL1, ANKHD1, ZNRD2, EML1, CENPI, CENPX, N4BP2, EFCAB13, TMEM67, IRS1, AKAP13, FNDC3A, SORL1, SLC6A6, KITLG, AP1B1, HAUS6, STARD7, PLEKHB1, NETO2, PDIA6, NCAPD2, OGDH, TMEM45B, HTT, EHBP1L1, SLBP, VAT1, GGCT, GTF3C1, APOBEC3B, TP53INP1, PDAP1, YIPF5, LAMP1, CBR1, PDE7A, FTL, NFS1, PFN2, TDRD7, FOXM1, WDHD1, COPS8, MDM4, SAP30L, WDR76, MYO18A, EIF3B, ZFTA, PRSS23, LASP1NB, GIT1, SUCLG1, ZNF281, TMEM97, NUP58, ANGEL1, SPCS2, AP1S3, LIG1, ADGRL1, HSPA4, PNISR, PTPN1, PNRC1, ATP5F1A, FAM174B, ERO1B, CCT4, TUBB, GLO1, CCNB1, NHLRC3, C1orf35, CTCF, EEF1A1, C8orf33, MACROH2A2, DDX39A, PTGES3, PSMC6, COLGALT1, PFKP, MTA2, HBS1L, BRI3BP, LSM3, ANKRD9, ATP5PB, NDUFAF8, STRN4, COX4I1, PSMA3, KLHL42, COX5B, NDUFA12, DMGDH, GLA, LSM10, ACTR1A, CCNF, GET3, FASTKD5, TNXB, RNPEP, GPI, RASSF3, DBI, SFN, TTK, WBP11, VDAC1, TTL, CSAD, FBL, RBM4, AKAP9, DLAT, CREB3L2, CCT2, TNRC6B, MAPK13, CATSPERG, PKP3, ALDH1A3, LGALS8, AADAC, PPIF, BCKDHB, KCNC3, GINS1, LAPTM4B, CACNG8, ELAVL1, ADAR, EFTUD2, PRKDC, WDR35, PURA, KLF10, SLC60A2, DDX3X, HOXB3, TTN, XRCC2, TRMT13, STIL, LYPLA2, YWHAE, TMEM183A, RPS7, IDH1, ZNF444, PELI2, MAGED1, ARMH1, ZFP82, PODXL, CAVIN1, SHCBP1, CDK1, TTC17, TNFRSF21, ACSL3, DNAH5, CATSPER2, NUP210, AKT1, MASTL, NLRP1, RBP5, MPHOSPH6, TM7SF2, CHMP2A, SLC12A9, BTN3A1, CDC42EP4, IL6ST, PER2, SLC47A1, COTL1, ANKRD40, SELENOI, PPIP5K2, AP1S1, KCNS3, PIK3IP1, RFX5, ESRP1, THOC3, DHX38, MFHAS1, HAT1, MCM4, GOLGB1, NUP62, PPP1CC, FAM13B, BMAL2, TROAP, ANKHD1-EIF4EBP3, FMNL3, MME, RAB5C, PGP, FGFR1, NOLC1, ZNF107, DNAAF9, PPP1R9A, MFSD8, HPCAL1, IFT80, TK1, COPS3, INO80C, LDHA, TRIM46, MSH6, SDF2L1, TFDP1, BLVRB, DBF4, AGO3, BLTP2, ATP2B4, OBSCN, CIRBP, PLAC1, CPSF2, TCIRG1, NR0B1, TUBE1, IPO8, KLHL2, RIOK3, MB, BICD2, NUCB1, NAA15, RMI1, BLACAT1, LRRC42, CTC1, DYNLT1, LAS1L, GTSE1, ACTB, RABGAP1L, DOLK, RFC5, POLE3, NEBL, VBP1, PKM, FICD, CFAP44, CDC25C, MRPL23, PAICS, S100A11, YKT6, DAB2IP, EIF2AK1, KIF1C, TFRC, CDK5RAP3, KIF23, SLCO4A1, NCS1, CEP85, CEBPG, PANK4, ECHDC2, PXN, LENG8, VEGFA, C18orf54, GLE1, IDH3B, PRR5L, SAFB, SACK1D, GPCPD1, GNB1, TCAIM, EIF3I, TPX2, SKP2, MIA3, ZFAND6, RPS2, BLNK, APOL6, SPC25, AKR1C1, SNRPD2, EXTL3, COL4A6, UBQLN4, ERAP1, SPATS2L, FEN1, PPL, ZNF28, CMIP, KIF15, GFPT1, YWHAH, ATRX, RANBP9, PRKCA, RTCB, TUBG1, CMTM4, TMEM38B, CENPK, NHSL3, PTTG1, COPS7B, HSPA14, NF2, TRIM14, SMARCA4, ARHGAP11A, FAM227A, SLC2A1, HSPA1A, ATG16L2, CCNL1, GPRC5A, SLC25A13, NECTIN1, MAL, FIGNL1, HNRNPK, IRF9, TMSB4X, PFKFB3, PLXND1, UBAP1, SLC1A3, ALDH1A1, IBTK, CYC1, CENPU, PHYKPL, DAB2, SLC28A3, DENND1A, ABCD1, CIT, TXNIP, PTEN, VANGL1, FOXF2, CHST12, FKBP4, HSP90AA1, SH3YL1, C4orf46, ATP5F1B, SLC35A5, SYNE3, HNRNPR, ANP32E, NUDT4, HDGF, SERPINB1, IDE, ITPKB, CEBPB, ZNF813, PGM1, LSM4, RANGAP1, SEC14L1, KMT5B, PTGFR, GJC1, TRAPPC3, BTAF1, LAMA4, MTHFD1, CKAP2L, RAC1, TBC1D9, SYTL1, PAIP2, IMPA2, BCAT1, SYNRG, SECISBP2, HINT3, PM20D2, ATIC, MET, CCNL2, RAD54L, PRRC1, BTG3, FAM20B, TGM2, AREL1, NQO1, LIMCH1, FKBP3, HTATSF1, XPO6, LRIF1, NPR3, NCAPG2, AKR1B1, SPAG1, POP1, SSB, PJA1, NIBAN2, CCT3, ZDBF2, DBNDD1, CLPTM1, TLR3, PSMB2, GLCE, SDC4, STMN1, PHLDA2, SDCBP, CAP1, BRAF, PA2G4, THOP1, PSMC2, UQCRFS1, ANXA2, SERPINE1, RAD18, LOC122539214, NDUFAB1, TOPBP1, BLM, ZNF300, PEA15, RACGAP1, DSTN, PDGFC, KIAA2013, ANKRD36, FASTKD4, GINS3, ORMDL1, ATP6V1E1, POC1B, TAF4, TRIQK, PKP2, TUG1, CHMP4B, SMPD4, CANX, MGAT4A, ZFAND1, TRMO, PATJ, NBEAL1, RHOBTB3, EIF1, ZMYND19, TCFL5, RAB35, CD55, TNFSF15, GALNT2, SHISAL1, CTNNA1, DNM1, DDX17, AIFM1, HMGB3, KATNB1, TTYH3, GSTZ1, STK35, DRAP1, UST, FAM32A, SREK1, VEZT, GNA11, PSMA4, TACC3, HELLS, CEP55, DYNC2H1, STX7, SKP1, BMPR1B, SLC35A4, UBA1, GART, PELP1, ISCA2, MTCH2, HNRNPL, CDCA8, TSPAN14, CDCA4, MREG, HMMR, TOP2A, APEX2, PSMD2, BTN3A3, JPT2, MAGT1, SEC24D, UMPS, LASP1, SH3BP4, CSE1L, MAML2, JMY, PRDX2, TMEM50B, INSIG1, CXCL8, KRT18, AP1M1, MANF, INA, DNMT1, MED27, ME1, TCP1, PFDN2, SPR, PGAM5, SUV39H2, HAUS1, CIP2A, SNRPF, PRELID3B, PCIF1, ECHS1, EIF4A3, ANLN, MRPS15, HSPH1, MYL12A, UGGT1, CENPE, CACYBP, PJA2, KDM5B, FASN, COL4A2, MRNIP, ACAP1, NIN, SRPX2, MAN1A2, MMP15, SP6, NSMF, LRRC59, TBC1D9B, GPX8, AP2B1, SYNE1, ZRANB2, WDR27, RFC4, GOT1, TCOF1, PAN2, MECOM, PYROXD2, ATP5MG, ARHGDIA, LUC7L3, METTL5, SNRPA1, ACTN4, ATP5MC1, ANAPC1, KIF20B, DHRS3, USP14, ZMYND11, LAMTOR5, NUDT1, H2AX, ETV4, HIP1, SLIRP, EDDM13, KCTD3, CARF, DYNC1H1, PCNX4, CS, NUS1, MAD2L1, MCM2, KIFC1, CITED2, RBL2, TSTD3P, USF1, DYSF, POP5, SERTAD4, KRABD4, FAM161A, KCNAB1, MLLT1, CRELD1, RNF144A, SPG21, ZNF84, BRCA2, SYCP2L, SSBP2, DIAPH3, MORN1, OAS3, ACOX2, PPM1G, SLITRK6, SERP1, WNT7B, SLC35F2, REC8, UQCRC1, STRAP, CDR2L, NDUFC1, SLC71A2, FBXO9, ZCWPW1, MAPRE1, AKR1C3, EXO1, RECQL4, MRPS23, ATP5PF, SAMD9L, CCNE2, BRD3, ARMCX3, GLRX3, LUZP1, INCENP, CKB, TMED7, MRPS16, TUBA1B, HSPA8, FHOD1, SNRNP70, TMC4, CDK14, AGR2, PXDN, CALCOCO2, CARHSP1, PRDM10, IER5L, SDK1, TRAP1, SPRY4, AGO2, GNL2, AVPI1, TUBGCP3, HACE1, PTGR1, ITFG2, PABPC1L, EI24, HERPUD1, THBS3, XPO1, CENPA, TPM3, XRCC6, EIF2AK3, RHOD, LONRF2, STRADA, PFN1, COPG1, SMG5, GINS4, PEX19, HNRNPH1, ZNRF3, PLEKHA7, GNB2, S1PR3, ERBB3, GCC2, CDKN2C, CDCA3, NEMP1, BIN1, ARL4C, IL4R, ZNF613, IARS2, POLQ, NUDT15, FANCI, TNS1, PKD1L2, MSN, AEN, BID, RTRAF, NFE2L1, MELK, HCFC1, ARPC5, PARP1, YOD1, POMP, HMGA1, ZNF528, SEC63, CDCA5, FJX1, POLG2, ABCB10, METAP1, SLC35A3, AMD1, TAX1BP1, NUDC, FTO, ATP5MK, SDC1, ZNF83, LDLR, MAPKAP1, THOC7, ZNF615, MGLL, CTSS, AIF1L, RBM39, PJVK, CALM3, TOM1L1, TFCP2L1, SGO2, FAM120AOS, MAP7, AURKA, PACSIN3, UBL3, BMF, CCND3, MAPK9, ZNF600, LRRTM2, NIPSNAP2, ABCA12, ASNS, ANXA1, SYNPO, PHB2, PHF13, USP42, ATP2A2, NUPR1, BACE2, EMD, RAPGEF1, MUC1, HSF4, ABTB3, CCNB2, GALNT10, GAPDH, ENO1, KLHDC7B, TERF2, ABCF1, PTPRM, KCTD9, MAP2K1, ADM2, MTCL2, HNRNPAB, ZNF677, STIP1, UBE2C, ZNF91, GSDMB, HEMK1, LDLRAD3, TMEM144, EFNB2, HSPA13, SKA3, NUCB2, UQCRH, LDLRAD1, PTPRS, CDC25B, MAL2, ORC6, VTA1, ZNF304, PDLIM7, NFIX, CRABP2, TRIM66, LMNB1, ACLY, ACTR2, CHCHD3, DCLRE1B, MYBL2, WDR1, GOT2, GEMIN4, ANKS6, IFRD1, RAD21, POPDC3, RFC2, SCD5, UBE2T, PUS7L, ATAD2, HSBP1, SART3, ANKRD26, NASP, HNRNPF, USP1, TM4SF1, HNRNPH2, NEURL1B, IQGAP3, GCLC, SAMD12, ACOT7, ERH, C1QBP, BAZ1B, ESPN, YWHAQ, TAS2R4, SLC44A2, ESCO2, BRD7, HYOU1, PHB1, ICMT, MTMR4, MYL5, ZNF33B, DOCK3, CA2, GOLGA8A, SAE1, SPEF2, CDC20, SLC25A28, RGS3, EIF3K, FLNC, BLVRA, HK1, CCT5, PHIP, SVEP1, PLAUR, UBE3C, HKDC1, PLEKHF2, C9orf85, PRDM1, CYB5A, LIMK1, ARGLU1, FOXN2, CARD8, DNAJB1, UXS1, CYP4F3, ALYREF, ASF1B, SLC1A5, ZNF581, IARS1, SEC11C, MYO1F, FNDC3B, ZNF165, ECT2, ANKRD52, ZNF880, SSRP1, ERCC6L, POMGNT2, FBXO36, NDUFS2, UBE2L3, CAPN1, ODF2L, KIF27, SLC35B2, SP140L, RHEB, MRGBP, BICD1, FUNDC2, STARD13, RMND1, MYCBP, CCNA2, BUB1B, COX7B, PEPD, THAP4, IKBKB, CD46, ADGRE2, LMNA, DSN1, CKS2, DUSP9, FH, SPAG4, UNG, ANKRD33B, TULP4, VDR, MIS12, FARSB, CD9, NUP155, BTG1, TUFM, HDGFL2, MSTO1, CLGN, TRIP13, QPRT, PPP4C, SPCS3, MED24, WDR31, NDUFA8, LAMA5, SLC25A27, RPA1, WDR62, TSLIG3B, KRT8, RBL1, HSPBP1, GPS1, ZNF318, PPIB, RNF8, CYTH3, NDUFS8, TVP23C, VPS13B, CCM2, MTCH1, CBX2, TYMS, CHAF1B, SIGMAR1, PSAT1, ZFP91, TCF20, CFAP69, SIMC1, ALG2, RBPMS, CBX6, FGD4, NDST1, DNHD1, WSB2, ZNF134, MAP7D1, CCND1, PRDX1, PCNA, ZNF367, NUP153, GSPT1, AXIN1, PSMD1, PRR11, FAM111B, C2orf92, MRPL11, NAP1L4, ANXA3, RBBP4, GGH, DBN1, PPP1CA, RAB31, SETX, PREP, MAP3K21, ERF, TOMM40, SOD1, ALDH3B1, KNTC1, ZWINT, PDHA1, TBC1D16, SBK1, TMEM11, PGRMC2, OSTC, ACOT11, RRM1, SKIDA1, DCK, MRPL24, PIGU, PMEPA1, TOMM22, DDX46, PALLD, CDC25A, GVQW3, PRMT3, WBP2NL, KIAA0930, FBXO32, FKBP14, RPAP3, UQCRC2, BCL6, DNAJB9, ACKR2, ANO9, CALR, ATP5MC3, IGFBP4, GJB3, PLXNA2, ZNF248, ALDH3A1, FNIP1, CTPS1, XPO7, KARS1, DLG4, SERPINE2, OGFRL1, MCM10, CKAP5, PFDN1, ANKRD34B, IFNGR1, MLF2, EIF2B2, ELAC2, ALPK1, HMG20B, CCDC124, GOLGA3, DHTKD1, ACTN1, SLC44A4, SHOC1, PGAP6, POLE, TPM4, E2F8, SKIC3, UFM1, STK25, MFSD11, VAV2, ATM, RECQL, SLC2A4RG, IPO9, PIP4K2C, IFT57, FCHO2, FGD3, PPM1K, LRP8, NDUFS6, HPGD
